Paper: PMC11887183
Source: Rummagene, which extracts columns of genes from supplementary tables. Genes are given as human symbols even where the study used another organism, and not in the table's order.

Column: 12935_2025_3712_MOESM1_ESM.xlsx-工作表1-Additional_Table_1_Antibody_information_sheet
Genes (9): YAP1 IRS1 TJP1 MAP1LC3B DDIT3 GAPDH EIF2AK3 ATG5 ATF4
